Gene lists read by software from the paper's tables and supplementary files (Rummagene). Names were converted to human gene symbols, whatever the organism studied; row order is not kept.

Genes (16): ABCB4, SULT2A1, BAAT, ABCB11, CYP3A4, SLC27A5, CYP7A1, SLCO1B3, CYP8B1, FABP6, SLC10A1, CYP27A1, UGT2B7, UGT1A1, UGT2B4, SLCO1B1
Column: v1.xml-Table_2-Gene

Paper: PMC3491147
